Source: Rummagene, which extracts columns of genes from supplementary tables. Genes are given as human symbols even where the study used another organism, and not in the table's order.

Genes (6): MSH5 PRB3 CLIC1 C6orf47 BAG6 GPANK1
Column: 12870_2025_7671_MOESM1_ESM.xlsx-LEA_2_gene_information-Unnamed_0

Paper: PMC12661804
